Paper: PMC5416689
Source: Rummagene, which extracts columns of genes from supplementary tables. Genes are given as human symbols even where the study used another organism, and not in the table's order.

Column: tp201747x3.docx-0-Table_S2_Selected_examples_of_genes_differentially_expressed_Bonferroni_P_0_05_in_schizophrenia
Caption: Click here for additional data file
Genes (101): ADAM10 ADAM8 ADM ANXA7 ARID5B ASAH1 ATF3 B4GALT6 BCL2 BCL2L1 C3 CASP3 CAV1 CCL5 CCR5 CD40 CD80 CHL1 CLINT1 CR1 DIPK1A ENPP2 ENTPD4 FAS FLT1 FSCN1 FUS GBP2 GBP4 GLO1 GPRIN1 GRINA HBEGF HEY1 HLA-F HMGCS1 HSPA9 IFIT1 IFIT2 IFIT3 IFIT5 IFITM1 IFNA2 IL1B IL6R INSIG2 IRF7 MEF2C MT2A MX1 MX2 MZB1 NDE1 NETO1 NEUROG2 NFKB1 NGRN NTRK2 OXSR1 OXTR PDE4B PIK3CD PINK1 POU3F1 PSMA4 PSMB5 PSME1 PTGES3 RBM8A RGS9 RIMS3 RPN2 RPS6KA1 SEC24C SEMA6A SGK1 SHANK2 SLAMF1 SLC29A1 SRGAP2 SSH1 SSTR2 ST3GAL1 STAT1 STT3A SYN1 SYNPO SYT11 TCN2 TGFB1 TGM2 TLR4 TNFRSF11B TNFSF13B TRAF4 UCP2 UGT8 VDAC1 VDR VRK2 XBP1

Column: tp201747x6.docx-0-Table_S5_647_Transcripts_Differentially_Expressed_Bonferroni_P_0_05_by_Affection_Status_in_Meta-analysis_of_array_and_RNAseq_dataset_1
Caption: Click here for additional data file
Genes (645): ABI3 ACBD3 ACOT9 ACSS2 ACTB ACTR3B ADAM8 AGPAT1 AGPAT3 AGRN AK2 ALDOC ALG2 ALG5 ANKLE2 ANKRD28 ANKRD37 ANO6 ANXA7 AP1S1 APOBEC3G APP ARHGAP23 ARHGAP25 ARHGAP9 ARHGDIB ARID5A ARID5B ARPC1A ASAH1 ASCC3 ATF3 ATF6B ATP1A1 ATP1B1 ATP6V1G1 ATP8B2 B3GNT2 B4GALT3 B4GALT5 B4GALT6 BATF3 BCL2A1 BCL2L1 BCL3 BEND4 BHLHE22 BIRC3 BLK BLVRA BMI1 BPGM BRI3BP BRWD1 BTBD10 BTF3L4 BTK BTLA BZW2 C1GALT1C1 CAB39 CALU CAPZB CARM1 CASP1 CASP3 CASP7 CAV1 CBLN3 CBX4 CBX7 CCDC28B CCDC6 CCL22 CCL5 CCNG2 CCR2 CCT2 CD300A CD40 CD68 CD69 CD80 CD82 CDC14A CDC25B CDK4 CDKN1B CDV3 CERK CHMP5 CHST2 CIMAP1B CISD1 CITED2 CKAP4 CLEC17A CLIC4 CLINT1 CLPTM1L CMBL COG3 COL24A1 COMMD8 COQ2 CR2 CREB3L2 CROT CRYZ CSNK1E CTBS CTSC CYB561 CYB5A CYB5B CYBB CYP20A1 CYP27A1 DBNDD1 DBNDD2 DCTN3 DDOST DDX31 DDX47 DDX60 DENND11 DENND5B DHRS9 DHX9 DIPK1A DNAJA1 DNAJC21 DNAJC3 DNPEP DOK3 DOP1A DPAGT1 DPM3 DRAP1 DTX3L DYNC1I2 DYNLT1 E2F2 EAF2 EBI3 EDEM1 EDEM2 EDEM3 EEIG1 EFHD2 EHBP1 EIF2AK2 EIF2AK3 ELK1 ELL ELL2 ELMOD2 EMX1 ENDOD1 ENO3 ENOPH1 ENTPD4 EPB41 EPB41L5 EPSTI1 ERN1 ERP44 ETFA ETFB ETV4 EVI2B FAABTP FAM117A FAM135A FAM13B FAM8A1 FANCL FAS FASTKD2 FBH1 FBXO22 FBXO32 FBXO6 FGL2 FILIP1L FJX1 FKBP11 FKBP5 FLI1 FLNA FLOT2 FMNL3 FNDC3A FSCN1 FSD1L FUT4 FYN GAMT GANAB GBA1 GBE1 GBP1 GBP2 GBP4 GCHFR GJB2 GK GLCCI1 GLG1 GLO1 GLT8D1 GMFG GMPPA GMPPB GNAI3 GNE GNG2 GNG7 GPR132 GPX4 GRHPR GRINA H1-10 H2AJ HACD1 HEATR5B HERC5 HERC6 HES4 HEY1 HIPK2 HLA-A HLA-F HM13 HNMT HNRNPH2 HPRT1 HPSE HS2ST1 HSP90AB1 HSPA4L ICAM1 IER3 IFI16 IFI30 IFI44 IFI44L IFIH1 IFIT1 IFIT2 IFIT3 IFITM3 IFNAR1 IFNAR2 IL10RB IL15 IL18R1 IL2RA IL7 ILK INPP5A INSIG1 IRAG2 IRF1 IRF9 ISOC1 ITGAL IVNS1ABP JUNB KCNK12 KCTD6 KDELR2 KIAA2013 KIFAP3 KLF2 KLF6 KLHL24 KLHL6 KLHL9 KTN1 LACTB LAX1 LDLRAP1 LEMD3 LIME1 LMNA LMTK2 LNPEP LRRC59 LRRC61 LY6E LYPD6B LYSMD2 MAGOH MALT1 MAPK11 MAPK6 MAPKAP1 MAPRE2 MARCKSL1 MBP MCOLN2 MCOLN3 MCRIP1 MCTP1 MED14 MEF2C MEI1 MEMO1 MGAT1 MKNK2 MLLT11 MMD MMP7 MOV10 MOXD1 MPI MREG MRPL39 MSC MSX1 MT2A MTDH MTMR4 MUC12 MVP MX1 MX2 MYCBP2 MYD88 MYO1C NAMPT NANS NBN NCK2 NDE1 NDRG1 NEIL2 NEU1 NEUROG2 NFE2L3 NFKB1 NFKB2 NFKBIA NFKBIE NGRN NID1 NINJ1 NIT2 NLN NLRP1 NME7 NMI NMT2 NOC3L NPL NUFIP1 OAS3 OFD1 OSGIN2 OSR2 OTUD4 OXSR1 OXTR P4HB PABPC4 PACSIN2 PAN2 PAPSS2 PARP10 PARP12 PARP14 PARP9 PATL1 PCBP1 PCMTD1 PDE4B PDIA4 PEA15 PFN1 PFN2 PHB1 PIGF PIK3CD PIM3 PLA1A PLAC8 PLAGL2 PLD3 PLEK PLEKHF1 PLEKHO2 PLPP5 PLSCR1 PMAIP1 PML PNOC POMP POP1 POU2AF1 PPA1 PPIB PPME1 PPP1R11 PPP1R2 PPP1R9B PPP3CC PRDM1 PRKCSH PRMT1 PRMT6 PRRG4 PRRT3 PSMA1 PSMA4 PSMB2 PSMB8 PSMB9 PSMD1 PSME1 PSME2 PSTPIP2 PTPRK PXK RAB10 RAB11A RAB38 RAB3IP RAB9A RABAC1 RAD17 RARA RBBP9 RBCK1 RBM17 RBM47 RCN1 RCN2 RDX RELB RFLNB RGS1 RGS10 RGS14 RGS16 RGS20 RHOF RHOG RHOQ RIDA RIGI RILPL2 RIPK2 RIPOR2 RNF103 RNF122 RNF19B RPN2 RPS6KA1 RPS6KB2 RPS6KC1 RSAD2 RSU1 RTP4 RUNX3 RWDD2A S100A10 S1PR4 SCAMP2 SCARB1 SDC1 SEC11A SEC14L1 SEC24A SEC24D SEC61A1 SEC62 SEC63 SELL SEMA7A SERINC3 SETD3 SGK1 SGPP2 SH2B2 SKP1 SLAMF1 SLC12A2 SLC25A42 SLC35A2 SLC39A1 SLC39A7 SLC45A3 SLC5A6 SLCO2B1 SMPD1 SMS SNN SNRPD1 SNX10 SNX11 SNX8 SOCS1 SOX9 SPAG1 SPCS1 SPCS2 SPCS3 SRGAP2 SRGN SRPRA SSH1 SSR1 SSR2 SSR3 SSR4 SSTR2 ST6GAL1 ST6GALNAC4 STAP1 STARD10 STARD3NL STAT1 STAT3 STAT5A STIM2 STK38 STRBP STT3A STX2 STX6 SUB1 SYNJ2BP SYT11 SYVN1 TACC1 TAF12 TAGLN2 TAP1 TBC1D10C TCF3 TCN2 TECR TENT5C TFCP2 TFEB TFG THAP10 THNSL1 TIMP1 TJP2 TM9SF2 TM9SF3 TMED10 TMEM106B TMEM131L TMEM154 TMEM170B TMEM214 TMEM39A TMEM69 TMOD2 TNFAIP3 TNFAIP6 TNFRSF10B TNFRSF17 TNFSF10 TNFSF13B TNFSF9 TNIP1 TNK2 TP53I13 TP53INP1 TPD52 TPMT TRAF1 TRAF3IP2 TRAF3IP3 TRAF4 TRAFD1 TRAM1 TRAM2 TRIAP1 TRIB1 TRIM21 TRIM22 TRIM5 TRIP10 TSPAN14 TSR1 TSR2 TTLL3 TXN TXNDC11 TXNDC12 TXNDC5 TYMP UBA3 UBD UBE2G1 UBE2H UBE2J1 UBE2L6 UBE2Z UBQLN4 UNC119 UPF3B UPP1 USP12 USP18 USP24 VAMP4 VASH2 VASP VBP1 VDR VPS26B VRK2 WBP1 WBP4 WDFY4 WDR12 WDR45 WDR75 WIPI1 WRNIP1 WWP2 XAF1 XBP1 YIF1B YIPF1 YPEL3 YRDC YWHAE ZBP1 ZBTB38 ZC3H12A ZFAND6 ZFP36 ZNF217 ZNF275 ZNF318 ZNF598 ZNF821 ZNHIT6

Column: tp201747x5.docx-0-Table_S4_Genes_differentially_expressed_by_affection_status_across_two_technologies_and_two_datasets
Caption: Click here for additional data file
Genes (15): CASP1 DIPK1A FBXO32 GBP2 GBP4 GLO1 GNG7 LNPEP SGK1 ST6GAL1 STX6 SYT11 TJP2 XBP1 ZNF821
